Paper: PMC10694897
Source: Rummagene, which extracts columns of genes from supplementary tables. Genes are given as human symbols even where the study used another organism, and not in the table's order.

Column: 12967_2023_Article_4670.nxml--EAF
Caption: analysis was performed to demonstrate their association with the incidence of pancreatic cancer (Table **3**)  Genome-wide association analysis of pancreatic cancer-related metabolites0.053ABCC1GSE1FSTL5LINC02022, LOC105376956NRXN3MGST20.138AGXT2SLC6A13, PARM1LOC107986289RBFOX3ZNF5660.1660.481LOC124900762PHACTR20.135NCKAP5NTRK3CTU2RBM47CRPPASETBP1LOC1217250150.249SUGP1ZNF8310.269KCTD8MARCHF10.062CACNB2CD46TJP2UNC13CLINC02648ZNF227LRP1B, LOC107985779ZNF503LOC105374773SNX8PTPRVPSLC27A2UBAP1CNTN5LINC00621PCDH9, LOC1053702470.179ADAM32NCOR2LOC1053746900.116LINC02940ANKS1B0.050
Genes (32): ABCC1, ADAM32, AGXT2, ANKS1B, CACNB2, CD46, CNTN5, CRPPA, CTU2, FSTL5, GSE1, KCTD8, MARCHF1, MGST2, NCKAP5, NCOR2, NRXN3, NTRK3, PHACTR2, RBFOX3, RBM47, SETBP1, SLC27A2, SNX8, SUGP1, TJP2, UBAP1, UNC13C, ZNF227, ZNF503, ZNF566, ZNF831
